Paper: PMC6222792
Source: Rummagene, which extracts columns of genes from supplementary tables. Genes are given as human symbols even where the study used another organism, and not in the table's order.

Column: molecules-23-02543.nxml--Genes
Caption: results were generally consistent with the expression changes detected by RNA-seq and microarray dataset (**Table 2**)  Expression changes of eight overlapped DEGs detected by RNA-seq and microarray dataFold ChangeSLC1A1RASA1SP1ABATTNFRSF12AID3BAMBIJUNB
Genes (8): ABAT BAMBI ID3 JUNB RASA1 SLC1A1 SP1 TNFRSF12A
